Gene lists read by software from the paper's tables and supplementary files (Rummagene). Names were converted to human gene symbols, whatever the organism studied; row order is not kept.

Genes (5): SRC, MET, TNK2, CSK, FRK
Column: 41467_2024_49978_MOESM1_ESM.pdf-0-Unnamed_2

Paper: PMC11224269
